Gene lists read by software from the paper's tables and supplementary files (Rummagene). Names were converted to human gene symbols, whatever the organism studied; row order is not kept.

Genes (57): ACAT1, ACOX1, AK3, ALDH1B1, APOL2, B2M, BDH2, CAPG, CDH2, CMAS, COL4A1, CRABP1, CRAT, CYB5R1, DBT, DCXR, DECR1, DPP7, ECH1, ETFB, FADS2, FAM162A, FIS1, FLNB, GLDC, GOLGA5, HDHD5, HIBADH, HINT3, HMGCS1, HSPA2, MACROD1, MCCC2, MGME1, NDUFAF7, NIPSNAP1, OXCT1, PCK2, PDP1, PLP2, PNKP, PRODH, PRPS2, RAB9A, RCN3, RNASET2, RRM2, SAMHD1, SDHB, SDR39U1, SLC2A1, SLC38A2, TAPBP, TCEAL6, TFRC, UHRF1, VCAN
Column: msb201184-s5.xls-hESCs_Vs_hiPSCs_Sig_genes-Gene_Symbol
Caption: Data Set 4Table S4. Differential proteins. Significance analysis of microarrays (SAM) (Tusher et al, 2001) was used for the statistical analysis of differentially expressed proteins between hESCs/hiPSCs and Fibroblasts/hiPSCs as proposed by (Roxas et al, 2008). The analysis was performed using the Multi Experiment Viewer software (Saeed et al, 2003). The table contains 4 Excel sheets with both significant and non-significant proteins found for the two comparisons. Significant genes were filtered to approximately 1 % FDR. Upregulated proteins are indicated in red whereas down-regulated proteins are shown in green. Non-significant proteins are in grey. Expected and observed scores are shown for each protein as well as their corresponding q-values (%). The detailed description of the analysis is provided in the Materials section

Genes (1908): AAAS, AAK1, AAMDC, AARS2, AASS, AATF, ABCC4, ABCD1, ABCD3, ABCF1, ABCF2, ABHD14B, ABL1, ABRACL, ABT1, ACAA2, ACADM, ACAT1, ACAT2, ACBD3, ACIN1, ACO1, ACOT7, ACOX1, ACSF2, ACSL4, ACTBL2, ACTL6A, ACTN2, ACTN4, ACTR1A, ACTR2, ACTR3, ACTR6, ADAM10, ADD2, ADD3, ADI1, ADNP, ADPRS, ADRM1, AFAP1, AFDN, AFG3L2, AGA, AGO2, AGPAT5, AGPS, AGRN, AHCY, AHNAK, AIFM1, AIMP1, AIMP2, AIP, AK1, AK3, AKAP1, AKAP17A, AKAP8, AKAP8L, AKAP9, AKR1B1, AKR7A2, ALDH1B1, ALDH4A1, ALDH6A1, ALDH7A1, ALDH9A1, ALDOA, ALG5, ALPL, ALYREF, ANKLE2, ANKMY2, ANKS1A, ANP32B, ANTXR1, ANXA1, ANXA11, ANXA2, ANXA3, ANXA4, ANXA5, AP1M1, AP2A1, AP2A2, AP2M1, AP3B1, AP3S1, APEH, API5, APOE, APOL2, APOO, APPL1, AQR, ARAP3, ARCN1, ARF6, ARFGAP1, ARFGAP3, ARFGEF1, ARG2, ARHGAP1, ARHGAP35, ARHGDIA, ARHGEF17, ARHGEF2, ARID1A, ARID1B, ARID3A, ARID3B, ARL2, ARL6IP5, ARL6IP6, ARL8B, ARMCX3, ARPC1A, ARPC2, ARPC5, ARPC5L, ARRB1, ARSB, ARVCF, ASCC1, ASCC3, ASMTL, ASPH, ATAD2, ATG3, ATL3, ATOX1, ATP13A1, ATP1A1, ATP1B1, ATP1B3, ATP2A2, ATP2B1, ATP6V0D1, ATP6V1A, ATP6V1B2, ATP6V1D, ATP6V1E1, ATP6V1F, ATP6V1G1, AUH, B2M, BACC1, BAD, BAG2, BAG3, BAIAP2L1, BANF1, BANP, BAZ1A, BAZ2A, BCAS2, BCLAF1, BEND3, BICD2, BID, BLM, BLVRA, BLVRB, BMS1, BNIP3L, BOD1L1, BOP1, BPHL, BRD2, BRD4, BRIX1, BRK1, BSDC1, BSG, BTF3, C12orf43, C12orf57, C1GALT1C1, C1QBP, C1orf174, CAAP1, CAB39, CACNA2D1, CALR, CALU, CAMSAP3, CANX, CAP1, CAPN1, CAPN2, CAPNS1, CAPZA1, CAPZA2, CAPZB, CARHSP1, CARM1, CARS2, CAST, CAT, CBR1, CBR3, CBS, CBX1, CBX3, CBX5, CCAR1, CCAR2, CCDC50, CCDC59, CCDC86, CCDC9, CCNB1, CCNB2, CCT2, CCT3, CCT5, CCT6A, CCT7, CD151, CD2AP, CD59, CD81, CD99, CDC37, CDC42, CDC42BPB, CDC42EP4, CDC73, CDCA7L, CDCA8, CDH1, CDH3, CDK12, CDK13, CDK2AP1, CDK4, CDK5RAP3, CEBPZ, CELF2, CENPF, CENPU, CEP170, CETN2, CFDP1, CFL1, CFL2, CGN, CGNL1, CHAF1B, CHAMP1, CHCHD3, CHCHD6, CHD1, CHD4, CHD6, CHD7, CHID1, CHLSN, CHMP1A, CHMP1B, CHMP4B, CHMP5, CHTF18, CHTOP, CHUK, CIAO2B, CIAPIN1, CISD1, CKAP4, CKB, CKS1B, CKS2, CLDN6, CLIC1, CLIC4, CLINT1, CLIP1, CLIP2, CLPTM1, CLPTM1L, CLPX, CLTA, CLTB, CLTC, CMAS, CMSS1, CNDP2, CNN1, CNOT11, CNOT12, CNOT7, CNP, CNPY3, CNTNAP1, COA6, COA7, COASY, COIL, COL18A1, COL1A1, COL1A2, COL5A1, COL6A1, COL6A2, COLGALT1, COPA, COPB1, COPB2, COPE, COPG1, COPG2, COPS2, COPS3, COPS4, COPS6, COPS7A, COPS8, COPZ1, COQ5, COQ9, CORO1B, CORO1C, CORO2A, COTL1, COX18, COX4I1, COX5A, COX6C, CPNE1, CPNE3, CPSF1, CPSF2, CPSF3, CPSF7, CPT2, CRABP1, CRAT, CREG1, CRK, CRMP1, CRNKL1, CROCC, CSE1L, CSPG4, CSRP1, CSTB, CSTF1, CSTF2, CSTF2T, CSTF3, CTBP1, CTDSPL2, CTNNBL1, CTPS2, CTR9, CTSA, CTSB, CTSC, CTSL, CTSZ, CTTN, CTTNBP2NL, CUTC, CWC15, CWC22, CYB5A, CYB5R1, CYB5R3, CYC1, CYCS, CYFIP1, CYFIP2, CYP2S1, DAD1, DAZAP1, DBNL, DBT, DCAF13, DCAKD, DCK, DCTN1, DCTN2, DCTPP1, DCUN1D5, DDAH1, DDAH2, DDOST, DDRGK1, DDX1, DDX10, DDX17, DDX18, DDX19A, DDX20, DDX21, DDX23, DDX24, DDX27, DDX39A, DDX3X, DDX41, DDX42, DDX46, DDX47, DDX5, DDX50, DDX54, DDX55, DDX59, DECR1, DEGS1, DEK, DGCR8, DHCR24, DHCR7, DHX15, DHX29, DHX30, DHX36, DHX37, DHX8, DHX9, DICER1, DIDO1, DIMT1, DMXL1, DNAJB11, DNAJB4, DNAJC13, DNAJC3, DNMT1, DNMT3B, DNTTIP2, DOCK7, DPP4, DPP7, DPPA4, DPY30, DRAP1, DSG2, DSP, DST, DSTN, DVL2, DYNC1H1, DYNC1LI1, EARS2, EBNA1BP2, ECE1, ECH1, ECI2, ECT2, EEA1, EED, EEF1A1, EEF1B2, EEF1D, EEF2, EFHD2, EFTUD2, EGFR, EGLN1, EHBP1, EHBP1L1, EHD1, EHD2, EHD4, EHMT2, EIF2AK4, EIF2B1, EIF2B2, EIF2S1, EIF2S2, EIF2S3, EIF3A, EIF3B, EIF3D, EIF3E, EIF3F, EIF3G, EIF3H, EIF3I, EIF3J, EIF4A1, EIF4A3, EIF4EBP2, EIF4G2, EIF4G3, EIF4H, EIF5, EIF5B, EIF6, ELAC2, ELAVL1, ELOB, ELOVL1, EMD, ENY2, EP300, EPN1, EPPK1, EPRS1, EPS15L1, ERAL1, ERAP1, ERBB2, ERGIC1, ERH, ERLIN1, ERMP1, ERO1A, ERP29, ERP44, ESD, ESF1, ESYT1, ETF1, ETFB, ETHE1, EXOC1, EXOC2, EXOC3, EXOC4, EXOC5, EXOC7, EXOC8, EXOSC10, EXOSC4, EXOSC5, EXOSC6, EXOSC7, EXOSC9, F11R, FABP3, FABP5, FADS1, FADS2, FAF1, FAF2, FAHD1, FAM114A1, FAM120A, FAM162A, FAM91A1, FARSA, FARSB, FASN, FASTKD4, FASTKD5, FBL, FDFT1, FDPS, FDXR, FEN1, FGD4, FH, FHL2, FHOD1, FIS1, FKBP10, FKBP15, FKBP1A, FKBP2, FKBP4, FKBP5, FKBP7, FKBP8, FLAD1, FLII, FLNA, FLNB, FLOT1, FLVCR1, FLYWCH2, FNBP1L, FNBP4, FOCAD, FOXK1, FOXK2, FRAS1, FTSJ3, FUS, FXN, FXR2, FYCO1, G6PD, GAA, GADD45GIP1, GAK, GALNT2, GALNT7, GANAB, GAPDH, GAPVD1, GAR1, GATAD2B, GATB, GBF1, GCDH, GCLM, GCN1, GCSH, GDI2, GFPT1, GFPT2, GFUS, GHITM, GID8, GIGYF2, GJA1, GLA, GLDC, GLRX5, GLS, GLUD1, GM2A, GMFB, GMPPA, GMPPB, GMPR2, GMPS, GNAI3, GNB2, GNG12, GNL1, GNL2, GNL3, GNS, GOLGA5, GOLGB1, GOLIM4, GOLM1, GON7, GORASP2, GOT2, GPC1, GPHN, GPS1, GPT2, GPX4, GRHPR, GSK3A, GSK3B, GSPT1, GSS, GSTO1, GTF2E2, GTF2I, GTF3C1, GTF3C2, GTF3C3, GTF3C4, GTPBP1, GTPBP4, GTPBP6, GTSE1, GYG1, GYS1, H1-0, H1-10, H1-5, H2AC21, H2BC26, H6PD, HACL1, HADH, HADHA, HADHB, HAGH, HAX1, HDAC2, HDHD5, HDLBP, HEBP1, HECTD1, HELLS, HEXA, HEXB, HGS, HIBADH, HIBCH, HINT1, HINT3, HMG20A, HMGA1, HMGB2, HMGCS1, HMGN4, HMOX1, HMOX2, HNRNPA0, HNRNPA1, HNRNPA2B1, HNRNPA3, HNRNPAB, HNRNPC, HNRNPD, HNRNPDL, HNRNPF, HNRNPH1, HNRNPK, HNRNPL, HNRNPLL, HNRNPM, HNRNPR, HNRNPU, HNRNPUL1, HOOK3, HPDL, HPF1, HSD11B2, HSD17B12, HSD17B4, HSP90AB1, HSP90B1, HSPA14, HSPA2, HSPA4, HSPA5, HSPA8, HSPA9, HSPB1, HSPD1, HSPE1, HSPG2, HYPK, IARS1, IBA57, IDH1, IDH2, IDH3B, IGBP1, IGF1R, IGF2BP1, IGF2BP3, IGSF8, IKBIP, ILF2, ILF3, ILK, IMP3, INA, INCENP, INTS1, INTS11, INTS13, INTS2, INTS3, IPO7, IQGAP1, IRF2BP1, IRF2BPL, IRGQ, ISG15, ISOC1, ISY1, ITCH, ITGA2, ITGA3, ITGA5, ITGB1, JAK1, JARID2, JMJD1C, JMJD6, JPT1, JUP, KDM1A, KGD4, KHSRP, KIAA0319L, KIF11, KIF1A, KIF20A, KIF22, KIF23, KIF2C, KIF3B, KIF4A, KIF5B, KIFBP, KIFC1, KIN, KMT2A, KNOP1, KPNA2, KPNA4, KPNA6, KRT1, KRT18, KYAT3, L1CAM, L1TD1, LAMA1, LAMA5, LAMB2, LAMP1, LAP3, LAS1L, LASP1, LDHA, LDHB, LEMD3, LEO1, LETM1, LGALS1, LGALS3, LGMN, LIG1, LIMA1, LIN7C, LLGL1, LMAN1, LMAN2, LMF2, LMNA, LMNB1, LMO7, LNPEP, LNPK, LONP1, LPCAT1, LPP, LRBA, LRCH1, LRP1, LRPAP1, LRPPRC, LRRC40, LRRC59, LSG1, LSM2, LSM3, LSM4, LSM6, LSM7, LUC7L3, LYAR, LYPLA1, M6PR, MACROD1, MACROH2A2, MAD1L1, MAGOH, MAK16, MAP1A, MAP1B, MAP1LC3A, MAP1LC3B2, MAP2K1, MAP2K2, MAP2K3, MAPK1, MARCKSL1, MATR3, MAVS, MAX, MBD3, MCCC2, MCL1, MCM2, MCM3, MCM4, MCM6, MCM7, MCMBP, MCRIP1, MDN1, ME1, ME2, MED11, MED14, MED17, MED22, MED6, MESD, METAP1, METTL15, METTL3, MFAP1, MGAT1, MID1IP1, MIX23, MKI67, MKRN2, MMP14, MORF4L1, MPG, MPHOSPH10, MPP2, MRC2, MRE11, MRM3, MRPL39, MRPL43, MRPL44, MRPS10, MRPS14, MRPS16, MRPS18B, MRPS2, MRPS22, MRPS23, MRPS26, MRPS27, MRPS30, MRPS31, MRPS35, MRPS6, MRPS7, MRPS9, MRTO4, MSH2, MSH6, MSN, MTA1, MTDH, MTHFD1, MTOR, MTPAP, MTREX, MTRR, MVP, MYADM, MYBBP1A, MYDGF, MYH10, MYH9, MYL9, MYO18A, MYO5A, MYOF, NAA10, NAA30, NACC1, NAF1, NAGLU, NANOG, NANS, NAPA, NAPG, NARS2, NASP, NAT1, NAT10, NCAPD3, NCBP1, NCEH1, NCKAP1, NCOA5, NDC1, NDUFA6, NDUFA9, NDUFAB1, NDUFAF2, NDUFAF4, NDUFAF7, NDUFB2, NDUFB8, NDUFV3, NEDD8, NEK9, NEMF, NENF, NES, NFRKB, NFXL1, NGDN, NHERF1, NIBAN2, NID1, NID2, NIFK, NIPSNAP1, NIPSNAP3A, NKRF, NLE1, NLN, NMD3, NME1, NME3, NMT1, NNT, NOA1, NOAZFP, NOC2L, NOC3L, NOC4L, NOL11, NOL6, NOL7, NOL9, NOM1, NONO, NOP10, NOP14, NOP16, NOP2, NOP56, NOP58, NOP9, NOTCH2, NOVA2, NPEPPS, NPLOC4, NPM1, NPTN, NRBP1, NRDC, NSDHL, NSF, NT5C3A, NT5DC1, NT5DC2, NTPCR, NUCB1, NUCLEOLIN, NUDCD2, NUDT1, NUDT21, NUP107, NUP133, NUP153, NUP155, NUP160, NUP205, NUP210, NUP214, NUP35, NUP37, NUP43, NUP50, NUP54, NUP58, NUP62, NUP88, NUP93, NUS1, NXF1, NXN, OAT, OCIAD2, OPLAH, ORC2, ORC3, OSBP, OSBPL11, OSGEPL1, OSTF1, OTULIN, OXSR1, P3H1, P3H2, P4HA1, P4HA2, P4HB, PABPN1, PACSIN2, PACSIN3, PAF1, PAFAH1B1, PAICS, PAK1, PAK1IP1, PAPSS2, PARD6B, PARK7, PARN, PARP1, PARVA, PAWR, PCBP1, PCID2, PCM1, PCMT1, PCNA, PDAP1, PDCD11, PDCD2L, PDCD5, PDCD6, PDCD6IP, PDE12, PDGFRB, PDHB, PDHX, PDIA5, PDLIM1, PDLIM4, PDLIM5, PDLIM7, PDPR, PDS5B, PDXDC1, PEAK1, PEF1, PELO, PELP1, PES1, PEX11B, PEX14, PFAS, PFDN1, PFDN2, PFDN6, PFKL, PFKP, PFN1, PFN2, PGLS, PGM2, PGM2L1, PGRMC1, PGRMC2, PHB1, PHB2, PHC1, PHF10, PHF3, PHF5A, PHGDH, PHIP, PICALM, PIGS, PIK3C2A, PIK3C3, PIN1, PIP4K2A, PIP4K2B, PIPOX, PITPNA, PITRM1, PKM, PKN1, PKN3, PLAA, PLBD1, PLBD2, PLCG1, PLEKHA5, PLIN2, PLK1, PLOD1, PLOD2, PLOD3, PLP2, PLXNB2, PMM2, PMVK, PNKP, PNN, PNO1, PNP, PNPLA6, PNPT1, PODXL, POFUT1, POGLUT1, POGZ, POLA2, POLB, POLD1, POLD3, POLDIP3, POLR1B, POLR1C, POLR1D, POLR1E, POLR1G, POLR2A, POLR2B, POLR2C, POLR2E, POLR2H, POLR2L, POLR3A, POLR3D, POLRMT, POP1, POR, PPA1, PPAN, PPAT, PPIB, PPID, PPIE, PPIH, PPIL1, PPIL4, PPIP5K2, PPL, PPM1F, PPME1, PPOX, PPP1CA, PPP1CB, PPP1R10, PPP1R18, PPP1R7, PPP1R8, PPP1R9B, PPP2CB, PPP6R1, PPT1, PPWD1, PQBP1, PRCC, PRDX5, PRDX6, PRIM2, PRKAA1, PRKAR1A, PRKAR2A, PRKAR2B, PRKCA, PRKCSH, PRKDC, PRORP, PRP4K, PRPF19, PRPF3, PRPF38A, PRPF4, PRPF6, PRPF8, PRPSAP2, PRR12, PRRC1, PRRC2A, PSAT1, PSIP1, PSMA1, PSMA2, PSMA3, PSMA5, PSMA6, PSMA7, PSMB1, PSMB2, PSMB3, PSMB4, PSMB7, PSMC1, PSMC2, PSMC3, PSMC5, PSMC6, PSMD11, PSMD12, PSMD13, PSMD14, PSMD2, PSMD3, PSMD4, PSMD5, PSMD6, PSMD7, PSME1, PSME2, PSMF1, PSPC1, PTBP1, PTBP2, PTBP3, PTCD3, PTMS, PTPN1, PTPN14, PTPN9, PTPRF, PTPRG, PUF60, PUM3, PURA, PURB, PUS7, PVR, PWP2, PXDN, PYCR2, PYGB, PYGL, PYM1, QKI, QPRT, RAB11FIP5, RAB12, RAB14, RAB15, RAB18, RAB1A, RAB1B, RAB21, RAB23, RAB2A, RAB33B, RAB35, RAB3A, RAB3B, RAB3GAP1, RAB3GAP2, RAB4A, RAB5B, RAB5C, RAB7A, RAB8A, RABGGTA, RABGGTB, RAC1, RACGAP1, RAD21, RAD23A, RAD23B, RAD50, RAE1, RAI14, RALYL, RANBP2, RANBP3, RAP1A, RAP1GDS1, RARS1, RASA1, RAVER1, RBBP4, RBBP6, RBM14, RBM15, RBM15B, RBM17, RBM19, RBM25, RBM27, RBM28, RBM3, RBM34, RBM39, RBM4, RBM4B, RBM5, RBM8A, RBMX, RBMX2, RBMXL1, RBP1, RBPMS, RCC2, RCL1, RCN1, RCN3, RCOR1, RCOR2, RDX, RECQL, RELA, RFC1, RFC2, RFC4, RHOA, RHOC, RHOG, RHOT1, RIC8A, RIOX1, RNASEH2A, RNASET2, RNF181, RNF20, RNF213, RNH1, RNMT, RNPS1, RO60, ROCK1, ROCK2, RP2, RPA1, RPA2, RPA3, RPF1, RPIA, RPL10A, RPL12, RPL17, RPL18, RPL18A, RPL19, RPL22L1, RPL23A, RPL24, RPL27, RPL27A, RPL28, RPL32, RPL34, RPL36, RPL4, RPL5, RPL6, RPL7A, RPL7L1, RPL8, RPLP0, RPLP1, RPLP2, RPN1, RPP38, RPRD2, RPS12, RPS13, RPS14, RPS15, RPS17, RPS19, RPS19BP1, RPS2, RPS20, RPS23, RPS27L, RPS28, RPS29, RPS3, RPS3A, RPS5, RPS6, RPS8, RPS9, RRAS, RRM2, RRP1, RRP12, RRP15, RRP36, RRP7A, RRP9, RRS1, RSF1, RSL1D1, RSRC2, RTCA, RTCB, RTF1, RTF2, RTN4, RTRAF, S100A10, S100A11, S100A13, S100A16, SAFB2, SALL4, SAMD1, SAP30, SAP30BP, SAR1A, SARNP, SARS2, SART1, SART3, SBDS, SCAF1, SCAF4, SCAF8, SCAMP4, SCARB2, SCD, SCFD1, SCPEP1, SCRN1, SDE2, SDF2, SDF2L1, SDHB, SDR39U1, SEC16A, SEC22B, SEC23A, SEC23B, SEC23IP, SEC24A, SEC24B, SEC24C, SEC24D, SEC61A1, SEC61B, SEC62, SEH1L, SEL1L, SENP1, SENP3, SEPHS1, SERPINB1, SERPINB6, SERPINB9, SERPINH1, SET, SF1, SF3A1, SF3A2, SF3A3, SF3B1, SF3B2, SF3B3, SF3B5, SF3B6, SFPQ, SFRP1, SFXN3, SGPL1, SH3BGRL, SH3BGRL3, SH3GL1, SH3GLB1, SHC1, SHMT2, SHOC2, SHPK, SHROOM2, SIN3A, SIRAL1, SIRT1, SKIC3, SLC12A2, SLC25A12, SLC25A13, SLC25A4, SLC25A5, SLC27A4, SLC2A1, SLC2A3, SLC4A7, SLC7A3, SLC7A5, SLIRP, SLK, SLTM, SMARCA1, SMARCA2, SMARCA4, SMARCA5, SMARCB1, SMARCC1, SMARCD2, SMARCE1, SMC1A, SMC3, SMC6, SMNDC1, SMU1, SNAP29, SND1, SNRNP200, SNRNP40, SNRNP70, SNRPA, SNRPA1, SNRPB, SNRPB2, SNRPC, SNRPD1, SNRPD2, SNRPD3, SNRPE, SNRPF, SNTB2, SNU13, SNW1, SNX1, SNX12, SNX3, SNX9, SOD1, SORD, SORL1, SOX2, SP3, SPAG7, SPAG9, SPARC, SPECC1, SPEN, SPIN1, SPINT2, SPIRE1, SPTBN1, SQSTM1, SRA1, SRBD1, SREK1, SRFBP1, SRGAP1, SRI, SRM, SRP14, SRP19, SRP68, SRP72, SRPRA, SRPRB, SRRM1, SRRM2, SRSF1, SRSF10, SRSF11, SRSF3, SRSF4, SRSF8, SRSF9, SS18, SSR3, SSR4, SSRP1, STAG2, STAM, STAT1, STAT3, STIM1, STK10, STOM, STOML2, STRAP, STRN3, STT3A, STUB1, STX12, STX4, STX7, STXBP3, SUCLG1, SUGP1, SUGP2, SUMO1, SUMO2, SUPT16H, SUPT5H, SUPT6H, SUPV3L1, SURF4, SURF6, SYAP1, SYMPK, SYNE2, SZRD1, TACC3, TAF15, TAF4, TAF5, TAGLN, TAGLN2, TALDO1, TAP1, TAPBP, TARBP2, TARDBP, TARS2, TAX1BP3, TBC1D8B, TBCA, TBCC, TBL2, TBL3, TBP, TCEAL6, TCERG1, TCF20, TCIRG1, TCP1, TENT4B, TERF2, TERF2IP, TEX10, TF, TFAM, TFB1M, TFG, TFIP11, TFRC, TGOLN2, THBS1, THOC1, THOC3, THOC7, THOP1, THRAP3, THY1, THYN1, TIA1, TIMCC, TIMM13, TIMM44, TIMM50, TIMM8A, TIMM9, TLE3, TLK1, TLN1, TLN2, TMA16, TMA7, TMED10, TMED9, TMEM120A, TMEM165, TMEM209, TMEM254, TMEM263, TMEM43, TMOD3, TMPO, TMSB10, TOE1, TOM1, TOMM22, TOMM34, TOMM40, TOMM6, TOP1, TOP2B, TOP3B, TOR1AIP1, TOR1AIP2, TPBG, TPD52, TPM4, TPR, TPT1, TPX2, TRA2A, TRA2B, TRABD, TRAP1, TRIM25, TRIM28, TRIM71, TRIOBP, TRIP11, TRIP4, TRMT1, TRMT10C, TRMT1L, TRRAP, TRUB1, TSPAN13, TSR1, TTC9C, TTLL12, TTYH3, TUBA1C, TUBA4A, TUBA4B, TUBB3, TUBB6, TUBG1, TUBGCP3, TWF1, TWF2, TXLNA, TXLNG, TXNDC15, TXNDC17, TXNRD1, U2AF1, U2AF2, U2SURP, UAP1, UBA1, UBA6, UBAP2, UBAP2L, UBE2I, UBE2M, UBE2O, UBE2S, UBE2V1, UBFD1, UBQLN4, UBR4, UBTF, UBXN1, UBXN4, UBXN6, UBXN7, UCHL1, UCHL3, UCHL5, UFC1, UFL1, UGDH, UGGT1, UGP2, UHRF1, UNC13B, UNC45A, UPF1, UQCC3, UQCRB, UQCRC1, UQCRC2, UQCRFS1, UQCRH, USO1, USP14, USP15, USP36, USP5, USP7, UTP11, UTP15, UTP18, UTP25, UTP4, UTP6, UTRN, VAMP3, VAPA, VARS1, VARS2, VASP, VAT1, VAT1L, VBP1, VCAN, VCL, VCP, VIM, VKORC1, VPS13A, VPS13C, VPS26A, VPS29, VPS35, VPS45, VPS4A, VPS4B, VRK1, VRTN, VSNL1, WAPL, WARS1, WASHC4, WASHC5, WBP11, WDHD1, WDR1, WDR12, WDR18, WDR3, WDR33, WDR36, WDR43, WDR46, WDR48, WDR5, WDR6, WDR75, WDR89, WFS1, WIZ, WTAP, XAB2, XPNPEP1, XPO1, XPO4, XPO5, XRCC1, XRCC5, XRCC6, XTBD1, YAP1, YARS2, YBX1, YEATS4, YES1, YIPF5, YJU2, YTHDC1, YTHDF2, YWHAB, YWHAG, YWHAQ, YWHAZ, YY1, ZC3H18, ZC3H4, ZC3H7B, ZC3HC1, ZCCHC8, ZFAND6, ZFC3H1, ZFR, ZMPSTE24, ZMYM2, ZMYM4, ZNF106, ZNF217, ZNF219, ZNF24, ZNF281, ZNF326, ZNF512, ZNF532, ZNF787, ZPR1, ZRANB2, ZW10, ZYX
Column: msb201184-s5.xls-Fibrob_Vs_hiPSCs_Sig_genes-Gene_Symbol

Genes (687): AACS, AAMP, AAR2, AARS1, AARSD1, AASDHPPT, ABCE1, ABI2, ACADSB, ACO2, ACOT9, ACSL3, ADO, ADSL, ADSS2, AGL, AHSA1, AKR1A1, ALDH16A1, ALDH2, ALDOC, ANAPC1, ANAPC7, APEX1, ARAF, ARHGEF11, ARK2N, ARL3, ARL6IP1, ARL8A, ARMC1, ARMCX2, ATAD3A, ATIC, ATP2C1, ATP5F1A, ATP5F1B, ATP5F1C, ATP5F1D, ATP5IF1, ATP5ME, ATP5MG, ATP5MJ, ATP5MK, ATP5PB, ATP5PD, ATP5PF, ATP5PO, ATP6AP1, ATP6V0A1, ATP6V0C, ATXN2L, AUP1, BABAM1, BAG4, BAG5, BAG6, BASP1, BAX, BAZ1B, BCAP31, BDH2, BET1, BIRC6, BYSL, C11orf58, C6orf120, CACYBP, CAD, CAMLG, CAND1, CAPG, CAPRIN1, CASP3, CASP6, CC2D1A, CCDC124, CCDC137, CCDC43, CCDC88A, CCS, CD2BP2, CDC27, CDC50A, CDH2, CDKN2AIP, CEMIP2, CHCHD1, CHMP2A, CHMP7, CIRBP, CKAP5, CLCN3, CLINT1, CLNS1A, CLPB, CLPP, CMTR1, CNN3, CNPY2, COA3, COL4A1, CORO7, COX15, COX5B, COX6B1, COX7A2, COX7C, COXFA4, CPD, CPOX, CRABP2, CRKL, CRYZ, CSDE1, CSNK1A1, CSNK2A2, CSNK2B, CSRP2, CTNNA1, CTNND1, CTPS1, CTSD, CUL3, CZIB, DAG1, DAGLB, DAP3, DARS1, DARS2, DBI, DBN1, DCPS, DCXR, DDI2, DDT, DDX6, DFFA, DHRS7, DHRS7B, DHX38, DHX57, DIAPH1, DIAPH2, DLD, DLG1, DNAAF5, DNAJA1, DNAJA2, DNAJB1, DNAJC1, DNAJC2, DNAJC7, DNAJC8, DOCK1, DOCK6, DPM1, DPM3, DPP3, DPYSL2, DPYSL3, DRG1, DTD1, DUSP23, DUT, DYNLL1, ECHS1, ECPAS, EDC3, EDIL3, EIF1AD, EIF3K, EIF3M, EIF4A2, EIF4B, EIF4E, ELP1, EMC10, EMC2, EML4, ENAH, ENO1, ENPP1, EPB41L2, EPHA2, EPHX1, ERLIN2, EZR, FAM177A1, FAM3C, FAM50A, FAU, FBXO2, FGF2, FIBP, FKBP3, FLOT2, FRG1, FSCN1, FTL, FTO, FUBP1, FUBP3, FZD7, G3BP1, G3BP2, GABPA, GANAB, GART, GCLC, GEMIN4, GEMIN5, GET3, GFM1, GGH, GLB1, GLG1, GLO1, GLOD4, GLRX3, GNA13, GNAQ, GNB1, GNB4, GNPDA1, GOT1, GPATCH4, GPD2, GPI, GPKOW, GPN1, GPX1, GRB2, GRIPAP1, GSTP1, GTF2F2, GTF2H2, H1-1, H1-4, H2AX, HACL2, HCCS, HDAC1, HDGF, HDGFL2, HDGFL3, HERC2, HINT2, HMBS, HMGA2, HMGB1, HMGN2, HNRNPH2, HNRNPUL2, HPRT1, HSD17B10, HSP90AA1, HSPH1, HTT, HUWE1, HYOU1, IARS2, IGF2BP2, IGF2R, IMPA1, IMPDH2, IPO4, IPO5, IPO9, ITGA6, ITGAV, ITGB5, IVD, KARS1, KIF2A, KPNA3, KPNB1, KRAS, LAGE3, LAMB1, LAMC1, LAMTOR1, LAMTOR2, LAMTOR3, LAMTOR5, LARP1, LCMT1, LDB1, LIN28A, LLPH, LRRC47, LRRC8A, LSM1, LTA4H, LTV1, LUC7L2, MACROH2A1, MAGED2, MAN2A1, MANBA, MANF, MAP1S, MAPRE1, MARCKS, MAT2A, MCAM, MCM3AP, MCU, MDH1, MDH2, MED1, MED15, METAP2, MFGE8, MFN2, MGME1, MICU2, MIF, MINPP1, MIPEP, MLEC, MLF2, MMUT, MNAT1, MPLKIP, MRPL1, MRPL12, MRPL14, MRPL15, MRPL16, MRPL17, MRPL18, MRPL20, MRPL23, MRPL27, MRPL33, MRPL34, MRPL41, MRPL45, MRPL46, MRPL47, MRPL48, MRPL50, MRPL51, MRPL53, MRPL58, MRPS15, MRPS21, MRPS33, MT-CO2, MTA2, MTAP, MTCH2, MTG1, MVD, MYG1, MYL6B, MYO1E, MYO1F, NACA, NAE1, NAGA, NAMPT, NAP1L1, NAP1L4, NARS1, NAT14, NAV1, NCAPD2, NCAPG, NCBP3, NCLN, NCOR2, NDUFA10, NDUFA12, NDUFA2, NDUFA7, NDUFA8, NDUFB10, NDUFB11, NDUFB5, NDUFB6, NDUFS1, NDUFS2, NDUFS3, NDUFS4, NDUFS5, NDUFS6, NDUFV2, NFS1, NIT1, NOB1, NOSIP, NPC2, NRAS, NRM, NSUN2, NUBP1, NUCKS1, NUDCD1, NUDT5, NUDT9, NUFIP2, NUTF2, OCIAD1, OGDH, OLA1, OSBPL8, OTUB1, OTUD6B, OXCT1, PA2G4, PABPC1, PAFAH1B2, PAFAH1B3, PAPOLA, PAPSS1, PAXX, PBDC1, PC, PCK2, PCYOX1, PDIA3, PDIA4, PDIA6, PDK3, PDP1, PDZD8, PEBP1, PFDN4, PFDN5, PGD, PGK1, PGM1, PGP, PI4K2A, PIGU, PIH1D1, PIN4, PIR, PLCB3, PLD3, PLS1, PMPCA, PMPCB, PNKD, POLDIP2, POLE3, PPFIA1, PPHLN1, PPIA, PPIF, PPIL3, PPM1G, PPP2CA, PPP2R2A, PPP2R5A, PPP2R5E, PPP4R2, PPP4R3B, PPP5C, PPP6C, PRCP, PRDX3, PRDX4, PREP, PRKCD, PRKCI, PRMT1, PRODH, PRPS1, PRPS2, PRRC2B, PSAP, PSMB5, PSMD10, PSME3, PSMG1, PSMG3, PSPH, PTDSS2, PTGES2, PTRH2, PYCARD, PYCR1, QSOX2, RAB10, RAB11B, RAB13, RAB5A, RAB8B, RAB9A, RACK1, RALA, RANBP1, RANGAP1, RBBP7, RBFOX2, RBM12, RCN2, RDH11, RIGI, RIOK2, RMDN3, RNF114, RPL11, RPL13, RPL13A, RPL14, RPL23, RPL24, RPL26, RPL3, RPL30, RPL35A, RPL36A, RPL38, RPP25L, RPRD1B, RPS10, RPS11, RPS15A, RPS16, RPS24, RPS4X, RPS7, RRAS2, RRM1, RRP8, RUVBL1, RUVBL2, SACK1D, SACM1L, SACS, SAE1, SAMHD1, SAMM50, SCO1, SCRIB, SDHA, SEC11A, SEC63, SELENOS, SERF2, SFXN1, SGTA, SH3PXD2B, SIGMAR1, SKIC8, SKP1, SLC12A7, SLC1A5, SLC25A1, SLC25A11, SLC25A22, SLC25A3, SLC25A6, SLC38A2, SLC39A14, SLC39A6, SLC4A1AP, SLC4A2, SLC75A1, SMAD5, SMC2, SMC4, SMG8, SMS, SNX2, SNX27, SPART, SPAST, SPC25, SPCS1, SPCS3, SPTBN1, SPTBN2, SPTLC1, SSB, ST13, STAG1, STIP1, STK4, STMN1, STRN4, STT3B, STX6, SUB1, SUCLA2, SUGT1, SUN1, SUOX, SYNCRIP, SYNJ2BP, TACO1, TAF10, TARS1, TBC1D15, TBC1D4, TBCE, TCF12, TECR, TELO2, TFB2M, THUMPD1, TIAL1, TIGAR, TIMM10, TIMM10B, TIMM29, TKFC, TKT, TM9SF3, TMED3, TMED4, TMEM106B, TMEM126B, TMEM205, TMEM245, TMEM33, TMTC3, TMX1, TMX2, TNFRSF10B, TNPO1, TNPO2, TNRC6B, TOMM70, TOX4, TP53BP1, TP53BP2, TP53I11, TRIM22, TRMT112, TRMT5, TRMT6, TRNT1, TSC22D1, TSLIG3B, TSN, TSNAX, TST, TTC1, TTC27, TTC4, TTF2, TUBB2A, TUFM, TXNDC12, TXNL1, UBA2, UBA3, UBE2N, UBE2V2, UBE3A, UBL7, UBLCP1, UCK2, UMPS, UNC119B, UPF2, UQCC2, USP9X, VAC14, VAMP7, VAPB, VDAC1, VDAC3, VPS33B, VWA8, WASF3, WASL, WDR4, WDR70, WDR77, WWP2, XPC, XPO7, XPOT, YARS1, YIPF6, YJEFN3, YME1L1, YTHDF1, YWHAE, YWHAH, ZC3H15
Column: msb201184-s5.xls-Fibrob_Vs_hiPSCs_Non-Sig_genes-Gene_Symbol

Genes (11): BDH2, CDH2, COL4A1, FADS2, GLDC, HMGCS1, OXCT1, RRM2, SLC38A2, TFRC, VCAN
Column: msb201184-s5.xls-Sheet1-UHRF1

Paper: PMC3261715
